Paper: PMC3348177
Gene lists read by software from the paper's tables and supplementary files (Rummagene). Names were converted to human gene symbols, whatever the organism studied; row order is not kept.

Column: mmc1.xls-IFNγ-induced_in_control-Unnamed_3
Caption: in control and Atg5-deficient primary macrophages with or without IFNγ treatment (Figure 2 and **Table S1**)  Table S1. Differentially Expressed Genes between Atg5flox/flox and Atg5flox/flox+LysMcre Macrophages with or without IFNγ Treatment, Related to Figure 2List of genes differentially Regulated by IFNγ in the Absence or Presence of Atg5
Genes (100): KATNA1 LMNA RNF19B CDKN3 SLCO3A1 CCND2 KLHL24 PSMB8 PANX1 PTGR1 MOB3B MCTP1 CD40 TBC1D9 MPZL1 HMOX1 STAT3 HK1 CLCN7 SAMHD1 TMEM192 EPAS1 SLC35F5 TCEAL1 FBXO4 B3GNT2 PELI1 CHRNA5 SLC31A2 NOD1 ABCC3 SLC5A3 TAPBPL DTX4 BANK1 CBR3 HIVEP3 CALHM6 TMEM67 UNC13D CD14 INPP5B LY86 KAT2B TRAFD1 HNMT GCA MYD88 AOAH CASP12 PIK3IP1 DEPTOR SLCO4A1 CLIC5 IL4R TMEM71 IRAK3 ACVRL1 MEF2C QKI RMDN3 ACSL3 ABCB4 MICALL2 RHOJ CD180 IL10RA MINDY1 RNF128 ETV1 GLUL NAV1 KLF6 FGL2 VRK2 KLC4 ITPR1 SNX18 LNPEP CD2AP ASRGL1 ENDOD1 HOMER3 SLC12A7 HAT1 SESN3 CITED2 CEP170 TPPP3 NPTX1 TMEM135 AKT3 GGA2 PPBP CLEC4E FADS1 PTPN6 SDC3 F13A1 SRXN1

Column: mmc1.xls-IFNγ-induced_in_Atg5-deficient-Unnamed_3
Genes (93): BANK1 STK10 IL13RA1 CLIC5 KLF6 STAB1 CNNM2 RXRA SNX20 CREB5 HK3 H2AZ2 STAT3 IVD XKR8 TAPBP RDH10 BAMBI PLXND1 MTHFD2L MOB3B MEF2C RHBDF2 UNC13D PSMB8 APH1B CD180 VRK2 FBXO6 GNB4 NPAS4 MMP19 ZFYVE28 PIR TRIM21 TTC9C C3 MXI1 DTX4 NR4A1 ZNF250 CCND2 ZBTB5 ITPR1 CRIM1 NEURL2 CDC25B TCEAL1 EPAS1 PANX1 CORO2A HEBP1 CASP12 GAS2L3 MBD2 HK1 INPP5B NME3 CHAC1 CALHM6 ACAT2 GNG11 USP12 OGT KAT2B MMP9 PTPN6 S1PR1 MATK GLUL CD14 PPP1R15B IRF5 PARP14 SLC31A2 GALC PLXDC1 HNMT PARP3 TMEM192 PTPN2 GLIS3 IRAK3 TACC2 PTGR1 HOMER3 BAK1 DAB2 GCA PELI1 IRF2BP2 SUSD3 CD86
